Paper: PMC10113159
Gene lists read by software from the paper's tables and supplementary files (Rummagene). Names were converted to human gene symbols, whatever the organism studied; row order is not kept.

Column: 41594_2023_932_MOESM16_ESM.xlsx-E1b-Unnamed_0; 41594_2023_932_MOESM16_ESM.xlsx-E1c-Unnamed_0
Genes (5): RAD51 RBBP8 RNF168 RNF8 RPA2
